Source: Rummagene, which extracts columns of genes from supplementary tables. Genes are given as human symbols even where the study used another organism, and not in the table's order.

Genes (52): MLEC TACR1 LPCAT4 ZNF90 BMP2K HADHA VPS9D1 CNTNAP4 PRRT2 LRRC3B LRRC37B ERI1 RPRM ZC3H6 SNAP29 CORO7 ZBED8L TMEM44 ACP1 TMEM14A TATDN2 KNSTRN ODF2L B2M PI4KA EDC3 H4C8 NECAB2 DOC2A SCARF2 NT5C3A LRRC56 TMEM51 CCDC110 RALGDS AQR NF1 SEPTIN5 SELENOI MYBL2 CORO1A SFTPD MVP PDLIM3 TRIM41 TES ABCB9 ANKRD39 SLCO4A1 CCDC112 GUCY1A2 HADHB
Column: 41467_2025_56855_MOESM3_ESM.xlsx-Supplementary_Data9-Gene_name

Genes (47): TAOK2 CHD1L BCL9 RTN4R INO80E CDIPT TXNRD2 CDC45 HIC2 TRMT2A QPRT ALDOA DOC2A GPHRB KLHL22 GDPD3 THAP7 SLC7A4 PI4KA RANBP1 DGCR6L HIRA MED15 PRKAB2 SNAP29 TANGO2 LZTR1 ARVCF SCARF2 KCTD13 HIRIP3 SEZ6L2 COMT CRKL DGCR2 ESS2 PRRT2 ZDHHC8 SLC25A1 TMEM219 PPP4C MAZ MVP YPEL3 KIF22 GNB1L ASPHD1
Column: 41467_2025_56855_MOESM3_ESM.xlsx-Supplementary_Data11-Gene_name

Genes (1537): TNFRSF10D JAKMIP1 SH3GL2 TENM2 SLC15A3 CDCA2 CD83 AHNAK C2CD4B RGS10 PKMYT1 GADL1 CKAP2L DENND2C CSF1 SLC4A4 ALOX5AP COMTD1 MT3 SAPCD2 LMO2 RGS19 LRIG1 EGFLAM BEGAIN SPSB1 NCF4 PENK PHF19 RIMKLA CALN1 TACR1 RASIP1 TREM2 PCDHA9 PLD4 WNT10B AURKA PCDHA4 KLHL1 MERTK STAB1 NRIP3 DRD1 DRAM1 CDH1 ADORA2B LRFN2 PRELP SULT4A1 AVPR1A KIF18A PRRT4 C1QTNF3 VWC2 CCNA1 MKI67 SLC16A5 ARPC1B PNOC NCAPH RYR2 LPAR1 PNMA5 PCGF5 MANBA IFITM1 SKA1 CIMIP2B PHGDH NEUROG1 JAG2 LRRC63 CCSER1 SLC35F3 CCNF SYT1 UGT8 SNTB1 CDH23 GDF5 NCAM2 RBP1 TYROBP COL4A6 KLF4 CXCL16 SLIT3 ZWINT OMG SCN4B SLC25A18 CD36 INHBA FAM135B TM6SF1 XYLT1 ACE CYP1B1 CNP EFNA1 BCHE NIM1K CNTNAP4 PCED1B SH2D3C VSIG4 CDCA5 ACTA2 CDON ROBO4 CLEC2L OSTN ELF1 TFAP2C ADORA1 GEN1 OGN BRIP1 PCDHGB3 DHFR KLHL35 RGS6 PDGFRB PARM1 CDC25C WWTR1 PDGFD SLC24A1 B3GNT5 VWC2L HMX1 SELPLG ZC3HAV1L TRIM22 PLCXD2 FMO1 PCDH8 CENPM LTBP2 SYN2 HK2 APBB1IP COBLL1 BRCA1 COL9A2 P2RX7 FXYD5 OIP5 ITPRIPL2 SLC6A17 MAFB P2RX5 PPP1R17 ZBTB16 CLSTN2 GRIP2 ADAMTS1 HSPA12B IGSF9 DNASE1L2 PSRC1 COL6A3 HS3ST2 MCM8 TNK2 CD14 FAM111A TM4SF1 CIT ENTPD3 KRT222 LRR1 GRID2 LAMC3 RELL2 CD4 MROH6 SAMSN1 RBP4 MATN3 ITGA11 PACSIN1 CRH SMC4 MYL9 GRIN3A PDGFRL SFRP1 BOC CDC25B RAMP1 CRHR1 GPR34 ATP10A NUSAP1 KCNK1 FBXO5 PPP1R14A KCNH8 BORA CDCA3 NRSN1 SPHKAP PBK HSD17B14 C1QC RARB SLC2A10 RNF125 DAPK1 NANOS1 PROCR BMP7 ABLIM1 RSPO2 HPGDS LAMP5 P2RY13 SETSIP GRB14 GJA4 CADPS IGSF6 FNDC5 OTOR TTC7A RHOV INA HSF4 KCNK9 F12 CTXN3 MFSD1 GAL3ST4 NDE1 EOMES CD74 IRF8 AK8 SFMBT2 TPX2 SCARF1 PCDHA2 ZNF488 NHLRC1 OLR1 HPGD PRKCH MMD2 FOLR2 NHERF2 COL5A3 LKAAEAR1 SOX18 ACSF2 KCND2 IFITM3 HTR2A ST8SIA5 COLGALT2 SMIM17 PODXL RGS20 RGS5 DLGAP2 PCDHB3 CHRM5 CD34 FAM78A DTL CCNA2 S100A8 BAMBI OPCML FMO5 GPR4 ATAD2 PLCD4 IGFBP5 NKAIN3 KIF2C RNF144A MAPK15 EPN2 SYN3 ELMOD1 FGF1 CXCR4 KIF20B ADA LRRC3B ASIC4 TNNT1 GNG11 ENTPD2 RET NRROS VWF ITIH5 ZCCHC12 NR2E1 LRP4 LRRTM3 PCDH1 SPC25 CCL2 TGFA SCRT1 SP8 HGF ANKRD34A KCNQ5 KPNA2 CCBE1 MGAT4C CRB2 SLC44A1 SV2C EPAS1 KCNE3 MYOF TFAP2D CLEC14A TGFBR3 ARSF RRM2 OTX1 FGF2 STYK1 VIP DMRTA2 CENPE CFH PACRG AMZ1 DPF3 TTYH1 CX3CR1 EDNRB ARC LOXL2 SLITRK3 CRISPLD2 SULT1E1 CBFA2T3 MASTL CAPG KCNJ6 HS6ST3 IL32 KCNV1 IGF1 ADAM15 CLDN5 TNFSF10 OLFML3 AHRR KRT34 GABRG2 MATK CTSD ACY3 PPP1R16B PCP4L1 TAS1R3 SPC24 GHR BICC1 RNASET2 TENM1 MMEL1 CETP SLC29A1 C1QL2 LMCD1 TMEM240 ABCB1 SLC45A3 TSC22D4 FAM181B CDK18 SVOP PTCHD4 NETO1 ITGA2 ZMYND10 WAS C3 FGF14 CELSR1 NR1D1 CNGA3 PRLHR IQGAP2 KCNK10 CRYM PDE8B SLC38A5 FOXS1 SST PCDH17 SLC17A8 ESCO2 P2RY1 SLC16A3 MYOM1 DACT2 STAC3 FRAT1 SCN1A ITGA5 NECAB1 FBLN5 ARPP21 LGALS3 RAP1GAP OLFML2A HR NID1 HCN2 SEC14L2 TMEM204 DOK3 MYO1B MAD2L1 PFN3 ZNF765 COL1A1 SDCBP2 ITPR3 APCDD1 COPZ2 KIF23 CCM2L FERMT3 CHD5 SLAIN1 B3GALT5 GRIA1 FRMPD4 WNT4 RTKN2 TOP2A NOSTRIN CACNA1I ENG GFAP TC2N CDKN3 TTN POU3F4 BHLHE22 TTYH2 RXFP1 THRB PECAM1 THBS2 ISLR SOX8 PRND NKAIN4 LRRK2 GNG7 FGL2 DKK2 CPLX2 CSMD3 KLHL14 CTSC XKR4 MTCL3 COXFA4L2 PTGDS LOX CDA KCTD4 ULBP2 LURAP1L FABP6 PDIA2 DIAPH3 SLCO2B1 FCER1G COL19A1 HLF CHDH DNASE2 SNCB LUZP2 SLC6A12 SCN2A LTBP1 ESPL1 DDN CD37 PLK1 SPINK8 STXBP2 KANK1 COL5A2 CSPG5 RILPL2 FZD10 LSAMP ADCY7 NGEF PIEZO2 ABLIM3 SUSD4 FAM162B PTPRR PLEKHB1 ELOVL7 KIF22 CAV1 TRPM3 GIMAP8 BARHL2 DLX5 MAF BHLHE40 RAPGEF4 CABLES1 SHCBP1 RPRML CADM2 TTF2 APOD PLCH1 SH2D4A FGF9 CALB2 COL20A1 TMEM132B COL4A2 SKOR1 EFHD1 KCNS2 NEK2 VCAM1 EMILIN2 TTK PIEZO1 GATM SLN ILDR2 CCL3L3 CORO1A DGKG GGT5 ECHDC2 IL16 YBX2 FN1 AUNIP SLCO1A2 ITGA1 IL6R OLIG2 F13A1 HEPACAM GDPD2 NPAS2 BDNF FIBIN FOXM1 STK32A SMIM10 KCNJ8 AKAP5 ERICH5 NDST3 RAB31 SNAP25 SP9 INPP1 SHISA4 KCNJ5 ARHGAP11B STXBP5L NR3C1 GRM1 ADARB2 STK32B PRR11 DLL4 CALCRL S100A9 FNDC1 AOAH CYTH3 TIPE2 GM2A AP1B1 GTSE1 RELN INCENP AXL CDH22 NOS3 VSTM2L NDC80 MFAP4 ODAD3 TACC3 OXTR KIF20A KIF4A SMOC2 MAML2 TAGLN FLT1 PTH1R BEND4 HRH1 NEUROD4 RAB20 P2RY12 SLC39A8 CHADL B3GNT7 MAOB SLC46A3 TCEA3 SOX6 CLCN4 SLC26A8 SLC7A11 TROAP TAL1 OSMR GULP1 COL1A2 NKX2-2 PTPRE MKNK1 SLCO1C1 WDR62 EDNRA GRIN2D ACADL FRZB COX7A1 GIMAP7 PCDH12 MCF2L2 ADAMTS3 ENTREP1 GALNT13 CYBB ERBB4 FAM124B TICRR CD8A MUC3A HCRTR2 TSPAN1 CENPQ PLA2G7 ARL4C LHFPL5 GRIN1 GPR183 GALNT16 ACVR1C SOX1 C1QL1 RINL ANLN ABI3 P4HA2 SCUBE2 TGFB1 MMP28 SYT17 RTTN CCK COL4A5 ANGPTL4 ERG FRMPD3 RAD51AP1 LMO3 CENPL TRIM67 ICAM2 SNX22 SIDT1 TNFAIP2 FUT1 RIN1 SGPP2 GPR22 BARD1 GALNTL6 GDA TAC3 HPCAL4 MITF GPR156 NOD1 N4BP3 SPOCK3 SPP1 CTSB SMAD6 COL3A1 SGCG ARHGAP18 EPPK1 CSMD1 LMO7 GPER1 ARL4D SCX PPFIA4 GRP PLEKHH2 HIGD1B GPD1 TIPE3 GABRA1 NAT16 CGNL1 CD53 S100B TRIM59 PPP1R1B STOX1 FLI1 CSGALNACT1 PROSER2 C1S LGALS9 PNMT SCARB1 NRXN3 KAT2B VAMP8 PROSER3 KIF15 SHROOM4 DCX TXNDC5 MAP3K1 CA9 DUSP2 NFKBID KIF24 MLIP SPTSSB FGFR3 GRIK4 DLC1 FOXJ1 OVGP1 PLAC9 TMEM179 CDC45 CASQ1 NDP NR3C2 C7 VSTM2A EXOC3L1 GPR61 PCDH18 PDZRN4 FAM111B RAB27B MMP25 FAM167B NINJ2 CDH6 NODAL RGS1 KDR ANPEP MBP ATP2A3 WIF1 ELK3 TGFB1I1 CHRM2 CKM MADCAM1 MXD3 ETS2 CPVL ACVRL1 CES4A SMIM43 SKA3 LAMA2 IGSF11 CDH5 CACNA1E WFIKKN2 FOXC2 KSR2 TUBA4A SLC7A5 LIPG CDK5R2 SLC35F2 RNASE6 IFI27 ADAMTS6 BMP5 SOWAHA GET4 CREB5 ARHGEF17 PLXDC2 KCNK12 POSTN KCNJ10 EXTL1 PTPRB DPEP1 SOX21 DOCK6 IFI44 PACSIN3 SSTR1 PPIC KCNA1 ATRNL1 DEGS2 FAM43A FZD6 NKAIN2 TMPRSS13 GBP4 SOX17 AMER3 RGN NUF2 PRKCD HBEGF NCAPG TNC CRYBB1 ZNF536 C1QL3 LRRC10B SLC25A34 RASGRP2 FGD3 BRINP3 HS3ST5 CD109 GPR158 FOXN4 RASSF5 NELL1 BIN1 DSCAM CKAP2 RACGAP1 SNTA1 COL4A1 KIF11 PARPBP GABBR2 BCL11B ITGB2 FCGR3A CDYL2 MYBL2 ARL4A GREM2 CAMK2B PEX5L BMP6 INHA MDGA2 EHD2 KNSTRN CYRIA CBLN1 MVP KCNA2 EOGT ZNF467 ITPKB COL13A1 FAM222A DYSF RND2 MECOM GABRG3 PLEK SMC2 DDIAS SLC6A7 CASP10 CBLN2 LAYN RCAN2 PLXDC1 GRIA4 PLA2G15 CDC20 GLDC PROX1 GAD2 KLF9 CSF1R ABCG2 NGF CD1D HMMR RAVER1 MTUS2 BRINP2 NGB DTNA SYTL3 ATOH7 TACR3 NT5E CENPO PTGFR ESAM ANGPTL1 IGFBP7 BUB1B BGN LRRC39 ACTRT3 CAMK1G ARHGEF15 LRRC32 FPR1 KCNIP1 TSPAN9 PDE3A ARHGAP20 LYL1 GALNT18 GLI2 CRHR2 TAC1 MOXD1 KIZ STARD13 EGR3 MED12L ADORA3 SLC7A1 VEGFC HAVCR2 ADCY4 PTGS2 TBXA2R TTC9B HAS2 PCDH11Y UNC5B IFNGR1 ARX CLSPN SOCS6 NPC2 PILRA SOAT1 IL17RB RPRM ITGA4 PRDM16 POC1A CACNA2D3 RPP25 SV2B CIDEA KDELR3 CHRNA7 RBMS2 DLGAP5 HJURP PDGFRA EEPD1 ALPK3 SALL3 KCNMB2 RASGRF1 RIN2 PDGFB PTAFR SLITRK2 PTTG1 NTNG1 ITGB8 CLDN1 SCN3B APOC1 CDH10 SCARA5 ADM5 SEMA5A NINJ1 RAB3IL1 FGFRL1 IPCEF1 KCNS1 KIF18B IGFBP4 TOX2 DLX2 KCTD12 EBF1 SLC7A8 TOR4A OTUD1 GALNT14 CNTNAP5 FANCD2 C1QA NKD1 MICAL2 ZNF367 NPPA KANK3 AOC2 IZUMO4 MIS18BP1 MICALL2 GJB6 NXPH2 KIAA0319 SFTPD RAB11FIP5 BHLHE41 THEMIS2 HMOX1 BCL6B IGF2 PCDHA6 SATB2 FGGY ANGPT2 AHR CENPA ARAP2 RIT2 CDO1 ADTRP ARHGAP4 IRAK2 SLC7A7 TBX15 FLVCR2 JMJD7-PLA2G4B BCAN RHBDF2 LYVE1 SLC30A1 EVC2 MYLK2 MCM10 SEMA3E PBXIP1 LIFR SYNM LRP1B VEPH1 KCNJ3 TNFRSF1B KCNT1 CA12 EME1 KIF17 SORCS1 BMPER CARTPT F2RL1 PLCB2 CDH18 DRC1 CDC25A CRYAB TGM2 JADE2 NPNT FCGBP CXCL14 MFSD2A SYK LHX6 RGS8 SHC3 EFHC2 PCOLCE BMP3 PDE4DIP NTN1 CXCL8 ZNF860 LCP1 LIMS2 PLSCR4 LPAR4 SNCAIP CD248 SOX7 RENBP PHYHIP CACNG3 RBFOX1 BMPR1B KLB IL17RA IL1RAP SPARC ARHGAP29 S100A11 CDCA8 PLCXD3 CD93 RASGRP1 SLC1A1 PPM1H COL6A2 IL13RA2 PLLP CARD10 TF DIO2 TFRC PAPPA2 CACNG2 SERPINF1 EVC NEUROG2 CCDC18 SH2D4B MATN2 ATP1A2 SGCD RTP5 TKTL1 KCNMA1 ATP1B2 ADM2 DEPDC1 ORC6 NID2 MEGF6 EGFR HCRTR1 TMEM86A ECM1 DCN GRM4 SOX9 TGFBR2 DCLK2 DLEU7 SMOC1 SHROOM1 NXPH1 SIAH3 KCNJ4 GABRA5 ALCAM ANKRD53 SLC5A8 KLF2 SKAP2 IL10RA TMEM100 APLN CD40 CITED1 GPC4 IL33 SACK1D AKR1C2 PTPRJ PSD4 TMEM255A EMCN PIR CCNB2 SLC7A14 CA10 NWD2 KLF15 PDE4B PRSS35 CYP2E1 SORCS3 KCNA5 GPX3 CHRM3 EVA1C CNTN5 RASGRP3 CELF4 GDF10 EGFL6 SLC44A3 OGDHL GPR155 TIMP4 CDH12 NCAPD2 SCRG1 BRINP1 ENKUR PLOD1 PDZRN3 LPCAT2 ATP2B3 AFAP1L1 PRC1 TCN2 RELB GPR17 FOXC1 LTB4R TMEM229A EPHA8 ACTL6B HRH2 PDXP ITM2A FAM107A NOG NMU FZD8 PDLIM3 TAGAP SHISA7 MAMDC2 MMRN2 FAM181A MMP16 ERBB3 RPS6KA1 ARHGAP11A SLC9B1 ZNF365 NYAP2 VASN KIRREL3 ANKRD29 GJD2 NOTCH3 LXN NTN4 ELN CENPI ANGPTL2 ABCG4 COL12A1 MCF2 ASF1B RAPGEF5 CEBPD IL4R LAMB3 PRR29 BCAS1 RARRES2 E2F2 GIMAP6 RNF144B LRRC4C STAC2 GABRB1 STIL GPR37 ALG9 TFPI APLNR FGD5 CLIC5 LAPTM5 GRIN2B PPP1R16A IL18BP EMP1 LAT2 GAS1 NHLH2 CENPN SIRT2 BCAM NEUROD2 PIK3R6 F3 ISM1 CYP26A1 MEGF10 KRT31 SHC4 LRRTM4 RASSF4 KIAA1755 CENPK EVI2A FHIP1A WNT7A KCND3 NRG1 FAM20A SYNPR GAS7 TRAIP MLC1 SERPINI1 CORT TAMALIN SLC32A1 C1QB CRHBP ASPM CAMKV HS3ST4 ADAP2 RTN4RL1 MXRA5 RTKN RFX4 RBP5 MAGI2 COBL SPAG5 TMEFF2 GFY GPR88 FMNL1 HAPLN3 SORCS2 GIMAP1 TLR4 MYO1F PLK4 MYT1 APOBEC3C SCGN VSTM5 PABPC1L2A RNASE1 CEP55 THBD STRN KCNE4 CYP2D6 ARHGAP27 DDAH1 CNTN1 ASPHD1 FOXF2 IGSF22 EDN1 DGKB STOM CENPF RASGRF2 OLIG1 CTSS AHNAK2 CFAP43 NCKAP1L PDK4 NPIPB4 VAMP5 PTPRU HSPA12A SIPA1 MAPK13 SFXN5 CCDC78 GLI3 SLC1A3 MT1E NPM2 NPAS1 OAS3 PLP1 HCK HAPLN2 CCNB1 SLC15A2 CDH20 B4GALT6 ACBD7 DGAT2 TCF15 UBE2C PLVAP PLS3 ARHGDIB PEAR1 WSCD2 KCNG1 MRC1 PRX TMEM132C HMGB2 CLIC2 DLX6 PAX6 IL1RAPL2 CENPU GAL3ST1 ERCC6L MAP3K5 SLFN5 CACNA2D2 FNDC9 AKR1C1 PTPN6 RPH3A LGMN RYR3 CLDN11 TIE1 QRFPR IL11 PIK3AP1 PCDHGC3 MAP4K2 FBXO2 TIGD4 FLNC CDK1 TRHDE DLX1 CEBPB ID4 PTPRZ1 TNR PTPRT FLT4 SLC10A4 C3AR1 AQP4 ABCC9 KCNIP3 DSCAML1 SHD HES5 RCVRN CLEC3B COLEC12 ECT2 HIC1 RB1 PYCARD NOL3 UCN LINGO2 CLU XRCC2 IQGAP3 SIGLEC10 ZCCHC24 PHKA1 FAM167A NPL GAD1 RASD2 RCSD1 PMP2 LAMB2 C5AR1 PCSK1N GATA2 PDPN VWA1 GJA5 N4BP2L1 KRT1 MNDA EXO1 LIMA1 LY96 KCNC2 SIK1 PCDHAC1 DOCK10 SLC38A3 PPARG PSAT1 SRGN ADAMTS5 TACR2 SHANK3 MNS1 CKS2 ADAMTS4 PLK5 RRAS PALD1 HOPX CHST11 SYTL5 UBE2T TNFSF9 LY86 MELK SPI1 BIRC5 BIN2 SLC2A9 CSDC2 ALDOC DBF4 TP73 TM4SF18 AURKC GLRA3 GPX1 SPATA6 DEPDC1B WNT11 ELFN1 HTR5A TEK AGT COL15A1 CALY RANBP3L ADAMTSL2 BUB1 PAPSS2 ETS1 MYCT1 LHFPL3 AURKB HMSD KCNQ1
Column: 41467_2025_56855_MOESM6_ESM.xlsx-Fig1D-Gene; 41467_2025_56855_MOESM6_ESM.xlsx-Fig3B-Gene

Genes (52): ABCB9 TMEM14A NF1 TMEM44 MYBL2 B2M BMP2K CNTNAP4 SELENOI NECAB2 TATDN2 VPS9D1 SNAP29 TRIM41 PI4KA H4C8 ACP1 NT5C3A SEPTIN10 DOC2A ZNF90 LPCAT4 PRRT2 LRRC37B MVP SLCO4A1 TES ANKRD39 EDC3 GUCY1A2 ZBED8L LRRC3B RPRM CCDC112 ODF2L AQR CORO7 ERI1 KNSTRN SFTPD ZC3H6 SCARF2 PDLIM3 LRRC56 RALGDS HADHB MLEC CORO1A CCDC110 TMEM51 HADHA TACR1
Column: 41467_2025_56855_MOESM6_ESM.xlsx-Fig2F-gene_name

Genes (380): CKAP2L SNCAIP TFAP2D EVC EOMES CDC25C KLF15 TACR3 LRR1 FZD8 ID4 LPAR4 RGS20 CNGA3 IL33 CLU ORC6 HEPACAM SLC25A18 NDC80 CDCA5 SLC15A2 GPR88 CITED1 PRSS35 CKS2 PACRG FBXO5 GAS1 KNSTRN DBF4 CDK1 LRRC3B GABRB1 FCGBP BMPR1B FGF2 HMMR TNC SLC2A10 TTK SLC1A3 NEUROD4 PDPN KPNA2 EGFR KCNG1 ANGPTL1 CASQ1 DTNA NUSAP1 LRIG1 FNDC1 MAPK15 SETSIP RSPO2 CENPN WDR62 HGF CREB5 DIAPH3 GTSE1 DIO2 CCNB2 IGFBP5 F3 UBE2C PROSER2 DRC1 SLC35F3 DTL AURKA DLGAP5 FGFR3 RASGRP1 CEP55 EXO1 KIF20A LIPG PKMYT1 ACADL FOXJ1 PBXIP1 GDPD2 RAD51AP1 ENKUR NDP KCNK10 IZUMO4 ASPM CENPE RARRES2 CDC25B CENPI EVC2 CENPU ANLN KIF2C MGAT4C SGCG ITGB8 CA9 MOXD1 FLNC LGALS3 TTYH1 RBP5 ARAP2 KCNJ10 SOX21 CDC45 PSRC1 BICC1 SCARA5 FOXN4 PIR RET HES5 ASF1B BORA OXTR CCNF EVA1C PROSER3 FNDC9 ANKRD29 MCM8 MEGF10 BMP7 WIF1 MYBL2 RTKN2 UBE2T GEN1 MELK ATP1B2 CENPL E2F2 C1QL2 NEK2 MAOB LIFR ESCO2 RFX4 NEUROG1 LRP4 INPP1 ATP10A PSAT1 CKAP2 SHCBP1 EME1 EFHD1 CCNA2 SPAG5 PHKA1 KIF18B CCNA1 PHF19 GLI3 EEPD1 SNTA1 TCEA3 PLK4 KIF23 AGT PDLIM3 CELSR1 TFAP2C ACBD7 CDON SPC25 SKA3 MAMDC2 EFHC2 MASTL FGFRL1 KIF15 SCX VEPH1 PPP1R16A SOX9 ESPL1 CDKN3 NPNT NMU PLCH1 STOX1 SOAT1 COL4A6 LRRC10B NHLRC1 COL4A5 KIF20B AQP4 XRCC2 HAPLN2 SKOR1 BUB1 CRYAB ITGA2 IL11 GALNT16 NUF2 CRB2 CLSPN GPX3 FAM167A SACK1D PCDHGB3 GATM TPX2 BARD1 SPTSSB BOC BRCA1 POC1A MKI67 CIT DEPDC1 PTTG1 BIRC5 PLK1 TACC3 MT1E HJURP LOX JMJD7-PLA2G4B NKAIN3 TKTL1 CDCA8 NGF HMGB2 MNS1 SLC2A9 NRG1 OTX1 IGSF9 PCGF5 KIF18A SLC44A3 SLCO1C1 CDC25A DDIAS MIS18BP1 ATAD2 CRHR2 PDGFD ERCC6L HOPX GLI2 SMC2 NCAPG NCAPH CCDC78 DDAH1 AUNIP INCENP ZC3HAV1L CENPO TTF2 FAM181A CDH23 RACGAP1 PENK NEUROG2 ANPEP RANBP3L ECHDC2 GPR61 ARHGAP11A AURKB SFRP1 DEPDC1B LPAR1 PACSIN3 N4BP2L1 PRR11 SMC4 TRAIP MLC1 LAMP5 ZMYND10 SLC4A4 ZWINT PAX6 MED12L MATN3 ENTREP1 NDE1 KIF4A LTBP1 KLB P2RY1 FMO5 CDC20 RAVER1 CFAP43 STIL HTR2A CDO1 CENPA KIF24 GFAP MCM10 AHRR ALDOC TOP2A KIF11 KIAA1755 CENPQ GET4 IQGAP2 VCAM1 CCDC18 PBK ECT2 CENPF FRMPD3 GPC4 MAD2L1 CA12 TMEM229A PDXP SPC24 TRIM59 TC2N PRC1 TP73 CRH GJB6 THBS2 OIP5 DMRTA2 FGGY MT3 PHGDH UCN SFXN5 ZNF367 SAPCD2 TICRR BUB1B SKA1 C1QTNF3 PARPBP TMEM132B PRDM16 IQGAP3 FAM111A PRR29 ADAMTS6 CENPM IL13RA2 BRIP1 CENPK DHFR NR2E1 KIF22 CDCA2 FOXM1 CDCA3 PPP1R17 GPR156 NOG RRM2 CCNB1 FAM107A FAM181B FAM111B TROAP GULP1 ENTPD2 NCAPD2 ARHGAP11B MXD3 HMSD FANCD2 ATP2A3 MFAP4
Column: 41467_2025_56855_MOESM6_ESM.xlsx-Fig2G-gene_name

Genes (65): HIRIP3 GJA5 CDC45 RTN4R FMO5 UFD1 GNB1L TMEM219 THAP7 INO80E LZTR1 CORO1A TBX6 GDPD3 KIF22 ZNF74 PRKAB2 ESS2 CHD1L ARVCF COMT DOC2A TXNRD2 TLCD3B PAGR1 ZDHHC8 DGCR6 MED15 CDIPT KCTD13 SERPIND1 TANGO2 MAPK3 DGCR8 QPRT SLC25A1 YPEL3 CLTCL1 SEZ6L2 PPP4C PRRT2 GPHRB MRPL40 ACP6 TAOK2 SCARF2 BCL9 MVP PI4KA KLHL22 DGCR2 SEPTIN5 RANBP1 HIRA SNAP29 DGCR6L TRMT2A BOLA2B CRKL CLDN5 HIC2 ASPHD1 SLC7A4 ALDOA MAZ
Column: 41467_2025_56855_MOESM6_ESM.xlsx-Fig3C-CNV_gene

Paper: PMC11833094
